Paper: PMC9732280
Gene lists read by software from the paper's tables and supplementary files (Rummagene). Names were converted to human gene symbols, whatever the organism studied; row order is not kept.

Column: Table_2.xlsx-Sheet1-ACSL4
Caption: Sixty FRGs were collected from previously published literature, which is listed in **Supplementary Table 2**  The list of ferroptosis-related genes  Click here for additional data file
Genes (59): AKR1C1, ACO1, ALOX12, EMC2, CD44, SQLE, PTGS2, ALOX15, SLC7A11, ZEB1, TP53, NFS1, TFRC, GLS2, FDFT1, ABCC1, ALOX5, CS, ACACA, HMOX1, AKR1C3, CHAC1, MT1G, GOT1, STEAP3, KEAP1, PHKG2, CRYAB, GPX4, GCLM, SAT1, ACSL3, HSPB1, NFE2L2, PEBP1, DPP4, FADS2, GCLC, FTH1, NCOA4, NQO1, LPCAT3, NOX1, SLC1A5, ATP5MC3, CBS, CARS1, HSBP1, GSS, ACSF2, RPL8, HMGCR, CISD1, AKR1C2, IREB2, AIFM2, FANCD2, PGD, G6PD

Column: Table_3.xlsx-Sheet1-ID
Caption: A total of 145 ferroptosis pattern-relevant genes notably correlated to TNBC cases’ OS ( **Supplementary Table 3**)  Univariate cox regression results of ferroptosis pattern-relevant genes  Click here for additional data file
Genes (144): CTSD, CEACAM4, CD300A, CHRM3, CRYBB1, IRF5, MS4A6A, LY86, H3-3A, TTYH1, NLRP3, GPR82, STARD4, SDHAF3, NRTN, TREM2, MUL1, NDRG2, SCARF1, TDO2, SACK1E, ADAP2, SOX4, CACNA2D4, ST6GALNAC6, CADM4, PLK3, OTX1, CRYGN, NME6, STAB1, TMEM106A, ZNF74, ANAPC7, ACP5, DDAH1, ACOT13, KYNU, RBM4B, PLXND1, PFDN4, STAC3, EPHX4, GOLT1A, FCGR2B, BET1L, SEMA5B, MGAT1, SHMT1, TGFB1, PTPRO, TMEM14B, CNDP2, PLA2G15, GPR34, CYFIP1, PIGC, LILRA2, HMOX1, SMPD1, PLBD1, CMKLR1, EHD4, GSTO2, ABI3, ATP6V0D1, CFI, ROPN1, ROPN1B, EFS, POLR2F, ENPP6, VAMP3, FCGR2A, C2, COPZ1, FPR1, DOK2, AP2A2, SLC35F3, SIGLEC9, ILK, STIMATE, CPPED1, SCRG1, SLCO2B1, PEG10, TMEM51, EPHB2, SH3BGR, VPS18, SDS, CRIPT, PELO, ADGRA3, RASGRP4, MORN2, IGFL1, EEPD1, CLEC4A, CD47, FOLR2, AQP11, IL4R, ITPKC, SLC37A2, CABYR, ASGR2, MS4A7, TGFBI, TOR1B, IL1RAPL2, ADORA3, UBE2D4, TGIF1, PINK1, MBOAT2, DTNB, PATZ1, NTPCR, APEH, CRAT, ABR, SIGLEC1, ST6GALNAC4, ENG, FOXP4, NFIB, PLEKHF1, AQP5, TCFL5, CHST13, GPR153, FKBP15, AKIP1, TRPV2, MIA, VENTX, SGMS1, ATG7, MERTK, ENDOU, PTGS1, CD14
